Paper: PMC12191649
Source: Rummagene, which extracts columns of genes from supplementary tables. Genes are given as human symbols even where the study used another organism, and not in the table's order.

Column: cimb-47-00437.nxml-Table_1-Gene
Genes (14): APOE, SYP, ENO2, MTHFR, APP, ADIPOQ, LEP, VWF, NPPB, ACE, IL6, CRP, MAPT, REN

Column: cimb-47-00437.nxml-Table_2-Proteins
Genes (10): MAPT, APP, REN, APOE, ADIPOQ, CRP, ACE, IL6, VWF, NPPB
